Paper: PMC10789769
Source: Rummagene, which extracts columns of genes from supplementary tables. Genes are given as human symbols even where the study used another organism, and not in the table's order.

Column: 41526_2024_Article_346.nxml-Table_1-Gene_symbol
Genes (25): H3C15 H2AC13 H2AC17 H4C12 TRAF5 H2AC21 H2BC18 CXCL8 SEPTIN11 H4C3 H3C2 GNAI3 C4A ACTR3B SELP IL33 NAIP H2AC15 H3C8 GTF2H2 C4B CDK1 FADD H4C4 H2BC3

Column: 41526_2024_Article_346.nxml-Table_2-Gene_symbol
Genes (14): METRN DNLZ TUBA3C H1-4 H2AC21 CXCL8 SERPINB2 H3C8 H1-5 MYDGF C1QTNF1 H2AC13 TNFAIP6 H3C2

Column: 41526_2024_Article_346.nxml-Table_3-Gene_symbol
Genes (9): CA9 CPOX EDN1 PDK1 P4HA1 GBE1 ENO2 VLDLR HK2

Column: 41526_2024_Article_346.nxml-Table_4-Gene_symbol
Genes (14): TLR3 GBP4 CPOX XAF1 HERC6 IL24 SERPINB4 STEAP1 IFIH1 GBP1 IFI44L RAB27B EVI2A IFIT1
